Paper: PMC12436146
Gene lists read by software from the paper's tables and supplementary files (Rummagene). Names were converted to human gene symbols, whatever the organism studied; row order is not kept.

Column: fimmu-16-1665071.nxml-Table_1-NLR; Table1.docx-0-Gene
Genes (6): NLRX1, NLRC3, NLRP1, NLRC5, NOD1, NOD2
